Paper: PMC3180274
Gene lists read by software from the paper's tables and supplementary files (Rummagene). Names were converted to human gene symbols, whatever the organism studied; row order is not kept.

Column: 1750-1326-6-62.nxml--GENE
Caption: revealed that, as a group, these SNPs are significantly associated with AD (p = 0.0**1**)  Phase 1 analysis of association between cholesterol SNPs and ADAPOEHMGCRMMAB/MVKTIMD4/HAVCR1LIPCCETPNCANHNF4ALIPGLCATSORT1GALNT2TTC39BAPOBLDLRABCA1
Genes (14): HNF4A LIPG CETP TTC39B GALNT2 LIPC NCAN HMGCR ABCA1 APOB SORT1 LDLR LCAT APOE
